Paper: PMC9068527
Gene lists read by software from the paper's tables and supplementary files (Rummagene). Names were converted to human gene symbols, whatever the organism studied; row order is not kept.

Column: Data_Sheet_1.xlsx-Suppl_Table_1-Supplemental_Table_1
Caption: (Figure 3A). However, seven less elevated transcripts are cluster-specific and overlap in both studies (**Supplementary Table 1A**)  Click here for additional data file
Genes (7): ABCB1, APPL2, ISG15, MXI1, OAS1, SLC20A1, VAMP8

Column: Data_Sheet_1.xlsx-Suppl_Table_1-Comparison_of_differentiated_colonocyte_transcriptomes_in_heath_and_UC_inflammation_between_Oxford_and_Broad_studies
Caption: (Figure 3A). However, seven less elevated transcripts are cluster-specific and overlap in both studies (**Supplementary Table 1A**)  Click here for additional data file
Genes (77): ABCG2, AKAP19, ANPEP, AOC1, AQP8, ASS1, C11orf86, C19orf33, CA2, CA4, CDA, CDHR5, CEACAM5, CEACAM6, CEACAM7, CFDP1, CLDN23, CLDN4, CLDN7, CST3, CYSTM1, DHRS9, EMP1, EPCAM, FABP1, FXYD3, GCNT3, GPA33, GPRC5A, GUCA2A, H1-2, HHLA2, HPGD, HSD17B2, IFI27, IL32, ITM2C, KRT20, KRT8, LGALS3, LYPD8, MALL, MEP1A, MISP, MUC12, MUC13, MXD1, MYO15B, PEX26, PHGR1, PKIB, PLAC8, PPP1R14D, PRAP1, PRSS3, RHOC, RHOF, S100A6, SDCBP2, SELENOP, SERINC2, SFN, SLC17A4, SLC26A3, SLC51B, SMIM22, SPATS2L, SPINT2, SRI, SULT1A2, TMEM37, TMEM45B, TMEM54, TMIGD1, TMPRSS2, TRIM31, TSPAN1

Column: Data_Sheet_1.xlsx-Suppl_Table_1-Unnamed_3
Caption: (Figure 3A). However, seven less elevated transcripts are cluster-specific and overlap in both studies (**Supplementary Table 1A**)  Click here for additional data file
Genes (15): ABHD3, AKR1B10, C12orf75, CD9, CDHR2, CLCA4, DST, HSD17B11, MS4A12, NHERF1, PRR15, SGK2, SLC25A5, TMCO1, VDAC1

Column: Data_Sheet_1.xlsx-Suppl_Table_1-Unnamed_4
Caption: (Figure 3A). However, seven less elevated transcripts are cluster-specific and overlap in both studies (**Supplementary Table 1A**)  Click here for additional data file
Genes (18): AK1, AQP11, ARL14, B3GNT8, CREB3L3, IFNGR2, INAVA, KCNG1, MAB21L3, OASL, PLAUR, PNPLA2, PPARD, PRSS23, SAA1, SLC16A3, SLC45A2, SMPD1

Column: Data_Sheet_1.xlsx-Suppl_Table_1-Unnamed_9
Caption: (Figure 3A). However, seven less elevated transcripts are cluster-specific and overlap in both studies (**Supplementary Table 1A**)  Click here for additional data file
Genes (13): C2CD4B, CXCL11, DEFB4A, FSTL1, HOXB13, IDO1, OLFM1, SACK1A, SDR16C5, SGMS1, SLC16A14, TFF1, XKR9

Column: Data_Sheet_1.xlsx-Suppl_Table_1-Unnamed_10
Caption: (Figure 3A). However, seven less elevated transcripts are cluster-specific and overlap in both studies (**Supplementary Table 1A**)  Click here for additional data file
Genes (285): ABL2, ACHE, ACKR4, ACO2, ADAMTS9, ADM, AKR1C3, ANGPTL4, ARID5A, ARMCX3, ARRDC3, ASNS, ATG2A, ATP1A1, ATP5F1B, ATP5F1C, ATP5MC2, ATP5PO, BBC3, BIK, BNIP3, BTF3, BZW2, C17orf67, C2CD4B, C6orf136, CALU, CARHSP1, CCP110, CD274, CD276, CD47, CD7, CDC42EP2, CDH3, CDIPT, CDV3, CDX1, CENPT, CEP112, CHD2, CHPT1, CHRM3, CIITA, CIMAP1B, CLDN1, CLDN8, CNIH4, CNNM2, CNOT12, COX7C, CPEB4, CSNK1E, CXCL11, CYBA, CYCS, DDT, DEFB4A, DEFB4B, DENND2A, DENND2B, DENND3, DLL4, DPYD, DUOX1, DYNC2I2, EHD1, EIF3F, ENPP4, ENTPD5, EPB41L2, EPS8L1, ETS1, FA2H, FABP2, FAXDC2, FDX1, FGL2, FOS, FRMD8, FSTL1, FTL, GABRE, GAL3ST1, GALE, GALNT6, GCG, GLUL, GOLM1, GPBP1, GPX3, GSDMD, GULP1, HBB, HELZ2, HILPDA, HK1, HMGCL, HMGCR, HOXA10, HOXB13, HPSE, ICAM1, IDO1, IGFBP2, IGFBP3, IL1A, IL1B, IL36G, IL3RA, INO80C, INSC, JAK2, KCTD11, KIF2A, LAIR2, LAMA3, LAP3, LBH, LEAP2, LHFPL2, LIF, LINS1, LMF2, LRG1, LYN, LYPD1, LYSET, MAOA, MAP3K13, MAP3K8, MARCKS, MDFI, MDH1, MDH2, MED16, METTL27, MIB1, MICOS10, MITD1, MKKS, MPC2, MSMO1, MXRA5, MYLK, MYO1B, MYO6, MYO7B, MYRF, NABP1, NACA, NDUFAB1, NDUFS3, NDUFV1, NEBL, NECTIN2, NHERF1, NLRC5, NPEPPS, NQO2, NTHL1, NUPR1, NVL, OGFR, OLFM1, P4HA1, PACS1, PBLD, PCBD1, PEA15, PEPD, PFKP, PGK1, PIEZO1, PITPNM1, PITX1, PKM, PLEK2, PML, POLE4, PPARG, PPP1R13L, PPP1R14A, PPP2R5B, PRAC1, PRDX4, PROM1, PSD3, PSMA3, PSMA6, PSMB10, PSMB3, PSMC5, PSMD4, PTGES3, PTPRB, PTPRD, PTPRH, R3HDM4, RAB24, RAC2, RALGDS, RARRES1, RASEF, RASGEF1B, RBP2, RHBDF1, RND1, RNF186, RRBP1, RUNX1, SACK1A, SAT1, SAV1, SDR16C5, SEMA3C, SEMA7A, SERPINB6, SESTD1, SETX, SFXN1, SGMS1, SLC15A1, SLC16A14, SLC1A5, SLC25A29, SLC25A3, SLC3A2, SLC49A4, SLC6A20, SLC6A8, SLCO4A1, SLFN5, SMIM20, SNRK, SNX9, SOD2, SPEN, SPINK1, SQLE, ST13, STAT3, STS, SUCLG1, SULT2B1, SVIL, SYNGR2, TBC1D2B, TCIM, TCIRG1, TFF1, THOP1, TIFA, TINAG, TLE1, TMC6, TMEM106A, TMEM139, TMEM14B, TMEM14C, TMEM98, TMSB10, TNFAIP8, TPBG, TRAFD1, TRERF1, TRIB2, TRIM56, TRPM6, TTC38, TUT7, TYMP, UBA6, UFD1, UGT2A3, UQCRC2, UQCRH, USP43, VEGFA, WFDC2, XKR9, XRN1, YBX1, ZC3H12A, ZYX

Column: Data_Sheet_1.xlsx-Suppl_Table_1-Unnamed_11
Caption: (Figure 3A). However, seven less elevated transcripts are cluster-specific and overlap in both studies (**Supplementary Table 1A**)  Click here for additional data file
Genes (12): AMOT, ANKRD22, CASP1, IFITM3, LACC1, MET, PALLD, RAB31, RASAL2, SLC7A1, TEAD4, USP46

Column: Data_Sheet_1.xlsx-Suppl_Table_2-Supplemental_Table_2
Caption: (Figure 3A). However, seven less elevated transcripts are cluster-specific and overlap in both studies (**Supplementary Table 1A**)  Click here for additional data file
Genes (5): C14orf180, DUOX2, FOXH1, HS3ST6, TMEM150B

Column: Data_Sheet_1.xlsx-Suppl_Table_2-Unnamed_7
Caption: (Figure 3A). However, seven less elevated transcripts are cluster-specific and overlap in both studies (**Supplementary Table 1A**)  Click here for additional data file
Genes (8): CCL20, CXCL1, DUOX2, DUOXA2, GLDN, PLA2G2A, S100P, TNIP3

Column: Data_Sheet_1.xlsx-Suppl_Table_2-Unnamed_9
Caption: (Figure 3A). However, seven less elevated transcripts are cluster-specific and overlap in both studies (**Supplementary Table 1A**)  Click here for additional data file
Genes (39): ADGRG6, APOL1, B3GNT7, CEACAM6, CLIC3, CTSE, CXCL2, CXCL3, DMBT1, GJB3, GLRA2, HOXB13, HOXD11, IL1RN, IRS1, KCND3, LCN2, MIA, MYEOV, NOS2, NPSR1, OLFM4, PF4, PI3, PIK3AP1, PPP3CA, PRSS22, RBP4, S100A9, SAA1, SDR16C5, SERPINB5, SI, SKIL, SLC28A2, SLC60A1, SLC6A14, SPINK5, TFF1

Column: fmed-09-868508.nxml--Broad_Study
Caption: marker LGR5. The Broad study identified LGR5 as the most SC-enriched and specific transcript (**Table 3**)  Differential gene expression for stem cellsHighly expressed transcripts reported in Broad Study onlyFN1SISPON1B3GNT7KCTD12HOXB13MT-TVSLC28A2PRAC1
Genes (15): AKR1C2, CTSE, GJB3, KCNE2, MIA, MSLN, NPB, NTRK2, POLD1, SERPINF2, SLC2A6, SOX8, TNFAIP2, TNFRSF11A, TNFRSF11B

Column: fmed-09-868508.nxml--Unnamed_1
Genes (10): ANKRD34A, BHLHE41, CRABP2, HOXB13, KCNE3, LRATD1, PI3, SLC6A14, TCF12, TMEM158

Column: fmed-09-868508.nxml--Ulcerative_colitis
Genes (12): CAPN6, CELF5, FMN2, LGR5, NR0B2, OXGR1, PTPRO, RGMB, SHISA9, SLC39A2, SMOC2, STUM

Column: fmed-09-868508.nxml--Unnamed_2
Genes (8): COXFA4L3, EZR, FAM3D, HBEGF, IER2, IFI27, JUNB, NFKBIA
